Paper: PMC13626482 (part 1 of 5)
Source: Rummagene, which extracts columns of genes from supplementary tables. Genes are given as human symbols even where the study used another organism, and not in the table's order.

Column: v1.xml-TABLE_1-Stromal
Genes (7): CD151, CD276, CD34, CD99, MME, MRC2, THY1

Column: v1.xml-TABLE_1-Stromal_shared_with_myeloid_lymphoid
Genes (10): CD151, CD276, CD34, CD99, DDR2, MME, MRC2, PDGFRA, PROCR, THY1

Column: v1.xml-TABLE_1-Myeloid
Genes (18): B3GAT1, CD101, CD109, CD248, CD36, CD55, CD93, ENTPD1, ERBB2, FAS, ICAM1, LRP1, NECTIN2, NRP1, PTGFRN, SDC2, THBD, VCAM1

Column: v1.xml-TABLE_1-Myeloid_lymphoid_shared
Genes (18): BST1, C3, CD101, CD248, CD55, CD93, ENG, ENTPD1, ERBB2, FAS, ICAM1, LRP1, NECTIN2, NRP1, PTGFRN, SDC2, THBD, VCAM1

Column: v1.xml-TABLE_1-Lymphoid
Genes (20): ADGRE2, C5AR1, CCR1, CD14, CD163, CD177, CD46, CD68, CEACAM8, CSF1R, FCAR, FCGR1A, FCGR3B, MRC1, PLAUR, PLXNC1, SIGLEC1, SIGLEC5, TLR2, TREM1

Column: v1.xml-TABLE_1-Unnamed_5
Genes (20): ADAM17, ADGRE2, C5AR1, CCR1, CD14, CD177, CD68, CSF1R, FCAR, FCGR1A, FCGR2A, FCGR3A, LILRB2, LILRB5, MRC1, PLAUR, PLXNC1, SIGLEC5, TLR2, TREM1

Column: v1.xml-TABLE_1-Unnamed_6
Genes (18): ACE, ADAM8, CCR1, CCR5, CD37, CD44, CD48, CD53, CD84, CXCR1, CXCR4, ICAM3, IFITM1, LAIR1, PTPRC, SELL, SELPLG, SPN

Column: v1.xml-TABLE_1-Unnamed_7
Genes (21): ACE, ADAM8, ADGRE5, CCR1, CCR5, CD300A, CD37, CD44, CD48, CD53, CD84, CXCR1, CXCR2, CXCR4, ICAM3, IFITM1, LAIR1, PTPRC, SELL, SELPLG, SPN

Column: v1.xml-TABLE_1-Unnamed_8
Genes (9): CD38, CD3E, CD4, CD40, CD8A, DPP4, FCRL5, NT5E, SDC1

Column: v1.xml-TABLE_1-Unnamed_9
Genes (7): CD4, CD8A, DPP4, FCRL5, IGLL1, NT5E, SDC1

Column: JEV2-15-e70353-s005.xlsx-Supplementary_Data_-_Table_ST2A-used_alternative_HPA_name
Genes (40): ATP5MK, BLTP1, CBS, DDT, DYNLT5, EIF1AX, FAM53C, FCGR3B, FHIP2A, FLRT2, GBA1, H3-7, HLA-DQA2, HYCC1, ICOSLG, KPLCE, LGALS7, METTL13, MT-ATP6, MT-CO2, NHERF1, OR1D5, PHB1, PMM2, POLG, PTGES2, QNG1, RIGI, RIMOC1, SETD7, SKIC2, SKIC3, SKIC8, SULT1A4, TMT1A, TRAP1, TSLIG3A, U2AF1, WASHC1, WBP1L

Column: JEV2-15-e70353-s005.xlsx-Supplementary_Data_-_Table_ST2B-Human_Protein_Atlas_2024
Genes (437): A1BG, A2M, ABI3BP, ACE, ACTA1, ACTB, ACTBL2, ACTC1, ACTG1, ACTN1, ADAMTS13, ADAMTSL2, ADAMTSL4, ADGRG6, ADIPOQ, AFM, AFP, AGT, AHSG, ALB, ALCAM, ALDOA, ALDOB, ALDOC, AMBP, ANG, ANGPTL3, ANPEP, ANXA1, AOC3, APCS, APMAP, APOA1, APOA2, APOA4, APOB, APOC1, APOC2, APOC3, APOC4, APOD, APOE, APOF, APOH, APOL1, APOM, ATRN, ATRNL1, AZGP1, B2M, BCHE, BLVRB, BST1, BTD, C1QA, C1QC, C1RL, C1S, C2, C3, C4A, C4B, C4BPA, C4BPB, C5, C6, C7, C8A, C8B, C8G, C9, CA1, CA2, CACNA2D1, CADM1, CALR, CAT, CD109, CD14, CD163, CD44, CD55, CD5L, CD93, CDH13, CDH2, CDH5, CDHR5, CEACAM1, CETP, CFB, CFD, CFH, CFHR1, CFHR2, CFHR3, CFHR4, CFHR5, CFI, CFL1, CFP, CHGA, CHI3L1, CHL1, CKM, CLEC3B, CLU, CNDP1, CNTN1, CNTN3, CNTN4, COL18A1, COL6A1, COL6A3, COLEC11, COMP, CP, CPA1, CPB2, CPN1, CPN2, CR2, CRISP3, CRP, CRTAC1, CSF1R, CST3, CTBS, CTSB, CTSD, CYCS, DBH, DCD, DPEP2, DPP4, DSG1, DSG2, DSP, ECM1, EFEMP1, ENG, ENO1, ENPP2, F10, F11, F12, F13A1, F13B, F2, F5, F7, F9, FAH, FAM20C, FBLN1, FBN1, FCN2, FCN3, FERMT3, FETUB, FGA, FGB, FGG, FLNA, FLT4, FN1, FTL, GAPDH, GC, GFAP, GGH, GNPTG, GOT1, GP1BA, GP5, GPLD1, GPX3, GRN, GSN, GSTO1, H6PD, HABP2, HBA1, HBA2, HBB, HBD, HBE1, HEG1, HEPHL1, HGFAC, HLA-A, HLA-B, HLA-C, HLA-E, HP, HPR, HPX, HRG, HRNR, HSP90B1, HSPA5, HSPA8, HSPG2, HYOU1, ICAM1, ICAM2, ICAM3, ICOSLG, IGF1, IGF2, IGF2R, IGFALS, IGFBP2, IGFBP3, IGFBP4, IGFBP5, IGFBP6, IGFBP7, IGLL1, IGLL5, IL1RAP, IL6ST, ISLR, ITGB1, ITIH1, ITIH2, ITIH3, ITIH4, JCHAIN, KLKB1, KNG1, KRT1, KRT10, KRT13, KRT14, KRT15, KRT16, KRT17, KRT18, KRT19, KRT2, KRT24, KRT3, KRT31, KRT32, KRT33A, KRT33B, KRT34, KRT35, KRT36, KRT38, KRT4, KRT5, KRT6A, KRT7, KRT71, KRT74, KRT75, KRT76, KRT77, KRT79, KRT8, KRT80, KRT81, KRT83, KRT85, KRT86, KRT9, LAMB1, LAMC1, LAMP1, LAMP2, LBP, LCAT, LCN2, LCP1, LDHA, LDHB, LGALS3BP, LILRA2, LOC102723407, LPA, LRG1, LRP1, LSAMP, LTF, LUM, LYVE1, LYZ, MAN1A1, MAN2A1, MASP1, MASP2, MB, MBL2, MCAM, MEGF8, MET, MFAP4, MINPP1, MMP2, MMRN1, MRC1, MSN, MYH9, NAGLU, NCAM1, NCAM2, NECTIN1, NEGR1, NEO1, NID1, NOTCH2, NRCAM, NRP1, OGN, OLFM1, ORM1, ORM2, P4HB, PCOLCE, PCSK9, PCYOX1, PDIA3, PEBP4, PECAM1, PEPD, PFN1, PGAM1, PGK1, PGLYRP2, PI16, PIGR, PKM, PLA2G7, PLEK, PLG, PLS3, PLTP, PLXDC2, PLXND1, PON1, PON3, POSTN, POTEF, PPBP, PPIA, PPP1R9B, PRAP1, PRDX1, PRDX2, PRDX6, PRG2, PRG4, PROC, PROCR, PROS1, PROZ, PRSS1, PRSS2, PRSS3, PTGDS, PTPRF, PTPRG, PTPRJ, PTPRM, PTPRS, PVR, PZP, QSOX1, RARRES2, RBP4, RNASE1, RNASE2, ROBO4, RPL8, RPS27A, S100A8, S100A9, SAA1, SAA2, SAA4, SELE, SELENOP, SELL, SELP, SERPINA1, SERPINA10, SERPINA11, SERPINA3, SERPINA4, SERPINA5, SERPINA6, SERPINA7, SERPINC1, SERPIND1, SERPINF1, SERPINF2, SERPING1, SHBG, SIRPA, SLC3A2, SOD3, SPARC, SPARCL1, SPP2, SRGN, SVEP1, TAGLN2, TF, TGFBI, THBS1, THBS4, TIMP1, TIMP2, TKT, TLN1, TNC, TNXB, TPI1, TPM1, TPM2, TPM3, TPM4, TTR, TUBA1C, TUBA4A, TUBB, TUBB4A, VASN, VCAM1, VCL, VNN1, VTN, VWF, YWHAZ, ZYX

Column: JEV2-15-e70353-s005.xlsx-Supplementary_Data_-_Table_ST2B-200_unique_SF-EV_proteins_in_Kurth_et_al_2026
Genes (193): ABCA6, ACP5, ADAMDEC1, ADAMTS7, ADAP2, ADGRA3, ADGRE2, ADGRG3, AKR1C2, AKR1D1, ALOX5, ALOX5AP, AMDHD1, ANGPTL6, ANKRD22, APOBR, AQP9, ARHGAP30, ASPRV1, BNIP2, BTBD7, C10orf105, C12orf75, C16orf46, C1orf56, C3AR1, CALHM5, CARD10, CASP1, CASP4, CASP7, CATSPERG, CCL18, CCR5, CD177, CD34, CEP20, CHAD, CHIT1, CHST9, CHURC1-FNTB, CILP2, CLEC5A, CNMD, COL10A1, COL9A1, COL9A2, COL9A3, CPXM1, CRABP1, CRISPLD2, CXCR1, CXCR2, CYB561, CYGB, CYP4F3, DAPK2, DDI1, DENND4B, DIPK2B, DIRAS1, DIS3L, DPYSL5, DRC4, DUSP9, DYNLT5, DZIP3, ECM2, EFNA5, EGLN3, ELAPOR2, ELOA2, ENPP5, ENTPD8, EP400, FAM180A, FBLN7, FCGR2B, FCGR3A, FCRL5, FGD5, FGFBP2, FOLR2, FOLR3, FPR1, FRMPD1, FRY, GIMAP1, GLIPR1, GLTP, GPAT3, GRK4, GSTA4, GSTT1, GUCY1B1, HELZ2, HFE, HLA-DQA2, HMCN2, HPS1, HR, HRH1, HTRA4, IL3RA, INHBC, INPP4B, KIAA0040, LAIR1, LCT, LGI2, LILRA6, LILRB5, LY96, LYNX1, MAPRE3, MARCO, MATN3, MED13, MFAP2, MFAP5, MFNG, MIA, MMP8, MSTN, MYBPC3, MYH1, NBEA, NCF1, NFIX, NLRC4, NMI, NPTX1, NUDT12, OLFML1, OSCAR, OTULINL, PAK3, PCSK1, PCTP, PDE3A, PIK3CD, PIK3CG, PIP5K1C, PKDCC, PLCH1, PLEKHA8, PLSCR4, POLG, PPP3CB, PRSS36, PSENEN, RAP1GAP, RASGRP4, RHAG, RPE, SCUBE2, SDCCAG8, SDK1, SEMA3A, SEMA4B, SEMA4G, SEMA6B, SFTPB, SFTPD, SLC16A2, SLC16A4, SLC25A18, SLC7A7, SNED1, SOX21, SPTA1, STAB1, STING1, STK17A, SULT1A4, SULT1B1, TIPE2, TK2, TMEM131L, TMEM138, TNFRSF10C, TNR, TP53I11, TP53I3, TPSAB1, TREM1, TUBG2, VSIG4, WNK2, ZNF175, ZNF385B, ZNF461, ZNF607

Column: JEV2-15-e70353-s005.xlsx-Supplementary_Data_-_Table_ST2B-Unnamed_10
Genes (79): ACP5, ADAP2, AKR1C2, AKR1D1, ALOX5, AMDHD1, ANKRD22, APOBR, ARHGAP30, BTBD7, C10orf105, C12orf75, C16orf46, CARD10, CASP1, CASP4, CASP7, CD177, CEP20, CHURC1-FNTB, CRABP1, CYGB, CYP4F3, DDI1, DIRAS1, DIS3L, DPYSL5, DRC4, DUSP9, DYNLT5, EGLN3, ELOA2, EP400, FGD5, FRMPD1, FRY, GLTP, GRK4, GSTA4, GUCY1B1, HELZ2, HPS1, HR, KIAA0040, MAPRE3, MED13, MFNG, MYBPC3, MYH1, NCF1, NFIX, NLRC4, NUDT12, PAK3, PCTP, PIK3CD, PIK3CG, PIP5K1C, PLCH1, PLEKHA8, POLG, PPP3CB, RAP1GAP, RASGRP4, RPE, SDCCAG8, SOX21, SPTA1, SULT1A4, SULT1B1, TIPE2, TK2, TP53I3, TUBG2, WNK2, ZNF175, ZNF385B, ZNF461, ZNF607

Column: JEV2-15-e70353-s005.xlsx-Supplementary_Data_-_Table_ST2B-Unnamed_12
Genes (69): ABCA6, ADGRA3, ADGRE2, ADGRG3, ALOX5AP, AQP9, ASPRV1, BNIP2, C3AR1, CALHM5, CATSPERG, CCR5, CD34, CHST9, CLEC5A, CNMD, CXCR1, CXCR2, CYB561, DAPK2, DENND4B, DZIP3, EFNA5, ELAPOR2, ENPP5, ENTPD8, FCGR2B, FCGR3A, FCRL5, FOLR2, FPR1, GIMAP1, GLIPR1, GPAT3, HFE, HLA-DQA2, HRH1, IL3RA, INPP4B, LAIR1, LCT, LILRA6, LILRB5, LYNX1, MARCO, NBEA, OSCAR, OTULINL, PDE3A, PLSCR4, PSENEN, RHAG, SDK1, SEMA4B, SEMA4G, SEMA6B, SLC16A2, SLC16A4, SLC25A18, SLC7A7, STAB1, STING1, STK17A, TMEM131L, TMEM138, TNFRSF10C, TP53I11, TREM1, VSIG4

Column: JEV2-15-e70353-s005.xlsx-Supplementary_Data_-_Table_ST2B-Unnamed_14
Genes (44): ADAMDEC1, ADAMTS7, ANGPTL6, C1orf56, CCL18, CHAD, CHIT1, CILP2, COL10A1, COL9A1, COL9A2, COL9A3, CPXM1, CRISPLD2, DIPK2B, ECM2, FAM180A, FBLN7, FGFBP2, FOLR3, HMCN2, HTRA4, INHBC, LGI2, LY96, MATN3, MFAP2, MFAP5, MIA, MMP8, MSTN, NMI, NPTX1, OLFML1, PCSK1, PKDCC, PRSS36, SCUBE2, SEMA3A, SFTPB, SFTPD, SNED1, TNR, TPSAB1

Column: JEV2-15-e70353-s005.xlsx-Supplementary_Data_-_Table_ST2B-ExoCarta_V6_13_proteins_red_measured_by_other_methods_than_MS_FACS_or_Antibody_Array
Genes (13): ABCA6, CATSPERG, CCR5, DIRAS1, GLTP, INPP4B, MED13, NFIX, PIK3CD, RAP1GAP, SDK1, SEMA6B, TREM1

Column: JEV2-15-e70353-s005.xlsx-Supplementary_Data_-_Table_ST2C-Unnamed_10
Genes (152): ACE, ADA, ADAM17, AK2, ALOX5, ARHGEF1, BTK, C1QA, C1QB, C1QC, C1R, C1S, C2, C3, C4B, C4BPA, C4BPB, C5, C6, C7, C8A, C8B, C8G, C9, CCR1, CCR5, CD14, CD3E, CD4, CD40, CD55, CD59, CD81, CD8A, CFB, CFD, CFH, CFHR5, CFI, CFP, CHI3L1, COPA, CORO1A, CPN1, CRP, CTPS1, CXCR2, CXCR4, CYBA, CYBB, CYBC1, DEF6, DOCK2, DOCK8, EGFR, ELANE, EPX, FAS, FCGR2A, FCGR2B, FCGR3A, FCGR3B, FCN3, FERMT3, GYG1, HLA-B, HLA-DPA1, HLA-DPB1, HLA-DQA1, HLA-DQA2, HLA-DQB1, HLA-DRB1, HYOU1, ICAM1, IGLL1, IKBKB, IL1R1, IL6ST, IRAK3, ISG15, ITCH, ITGB2, ITGB3, JAK1, JAK3, LAMTOR2, LCK, LCP2, LRBA, LRRC8A, MASP2, MBL2, MIF, MPO, MRE11, MSN, MST1, MYO5A, NCF1, NCF2, NCF4, NCKAP1L, NFKB1, NLRC4, NRAS, OTULIN, PGM3, PIK3CD, PIK3R1, PLA2G7, PLCG2, PNP, PRKCD, PRKDC, PSMB10, PSMB4, PSMB8, PSMB9, PTPRC, RAB27A, RAC2, RAD50, RELA, SAMHD1, SERPING1, SH3KBP1, SLC22A4, SPPL2A, STAT1, STAT2, STAT3, STAT5B, STIM1, STING1, STX11, STXBP2, SYK, TAP1, TAP2, TAPBP, TFRC, TGFB1, TLR2, TOM1, TOP2B, TPP2, TYK2, UNC119, UNC13D, VPS45, WAS, WDR1

Column: JEV2-15-e70353-s005.xlsx-Supplementary_Data_-_Table_ST2C-Unnamed_11
Genes (221): ABCB1, ADAM33, ADAR, ADRB2, AICDA, AIRE, AQP4, ATG16L1, ATM, BACH2, BANK1, BCL10, BCL11B, BLM, BLNK, C4A, CARD11, CARD8, CARD9, CASP10, CASP8, CCL11, CCL26, CCL5, CCR2, CCR3, CCR6, CD19, CD244, CD247, CD27, CD3D, CD3G, CD40LG, CD70, CD79A, CD79B, CDCA7, CEBPE, CIITA, CLEC7A, CLPB, COL6A5, CR2, CSF3R, CTLA4, CXCL10, CXCL11, CXCL9, DCLRE1C, DGKE, DNASE1, DNASE1L3, DNASE2, DNMT3B, ELF4, EPG5, EPO, FASLG, FCHO1, FLG, FOXJ1, FOXN1, FOXP3, G6PC3, GATA3, GFI1, GINS1, HAX1, HELLS, HLA-DMA, HLA-G, ICOS, IFIH1, IFNAR2, IFNG, IFNGR1, IFNGR2, IFNLR1, IKBKG, IKZF1, IKZF3, IL10, IL10RA, IL10RB, IL12B, IL12RB1, IL12RB2, IL13, IL16, IL17F, IL17RA, IL17RC, IL18, IL18BP, IL1A, IL1B, IL1RN, IL2, IL21, IL21R, IL23R, IL2RB, IL2RG, IL37, IL4, IL4R, IL6, IL6R, IL7R, INAVA, IRAK2, IRAK4, IRF2BP2, IRF5, IRF7, IRF8, IRF9, IRGM, ITK, IVNS1ABP, JAGN1, KIT, KNSTRN, LACC1, LAT, LIG1, LIG4, LPIN2, LSM11, LYST, MALT1, MCM10, MCM4, MEFV, MLPH, MPEG1, MRTFA, MS4A1, MS4A2, MUC7, MVK, MYD88, NBN, NFKB2, NFKBIA, NFKBIL1, NHEJ1, NLRP1, NLRP12, NLRP3, NOD1, NOD2, NPSR1, ORAI1, PDCD1, POLA1, POMP, PRF1, PSMG2, PSTPIP1, PTGDR, PTGER2, PTPN22, RAG1, RAG2, RASGRP1, RBCK1, RC3H1, RELB, RFX5, RFXANK, RFXAP, RIPK1, RNASEH2A, RNASEH2B, RNASEH2C, RNF168, RORC, SCGB3A2, SDAD1, SH2D1A, SIAE, SLC22A5, SLC35C1, SLC39A7, SMARCD2, SOCS1, SPI1, SPINK5, SRP54, STAT4, TBX1, TBX21, TCF3, TGFB2, TGFB3, TLR5, TLR7, TLR9, TNF, TNFAIP3, TNFRSF13B, TNFRSF13C, TNFRSF1A, TNFRSF1B, TNFRSF4, TNFSF15, TNFSF4, TNIP1, TRAF3IP2, TREX1, TSLP, UNG, WIPF1, XCR1, XIAP, ZAP70, ZBTB24, ZNF341, ZNF423

Column: JEV2-15-e70353-s005.xlsx-Supplementary_Data_-_Table_ST2C-Unnamed_14
Genes (161): ACAN, ACO1, ACP5, ACTB, ADCY7, ADGRG2, AEBP1, AKR1C1, AKR1C2, ANKH, AQP9, ASAH1, ASPN, ATP6V1B2, B4GALT5, BTK, C1QA, C1R, C8B, CALD1, CAV1, CCR1, CD14, CFI, CHI3L1, CLIC1, CLIC4, CLU, COL11A1, COL11A2, COL1A1, COL1A2, COL2A1, COL3A1, COL4A1, COL4A2, COL5A1, COL5A2, COL6A2, COL9A1, COL9A2, COL9A3, COMP, COMT, COPA, CTSD, CTSK, CTTN, CXCR2, CXCR4, DDX3X, DPYSL2, DYSF, EDIL3, EEF2, ENO1, ERAP1, ESD, ETFA, EXT1, EXT2, EZR, F9, FAS, FCGR1A, FCGR2A, FCGR2B, FGFR3, FTL, GAPDH, GBA1, GJB2, GNAS, GP1BB, GSTK1, HADHA, HLA-B, HLA-C, HLA-DPA1, HLA-DPB1, HLA-DRB1, HP, IDH2, IGF1R, IGLL1, ITGA4, ITGB5, KRAS, LBR, LMNA, LNPEP, LPP, LRBA, LRRC8A, LRRK2, LTBP1, MAPK1, MATN3, MIF, MMP14, MMP2, MSN, MVP, MYOF, NDUFV1, NLRC4, PACSIN2, PDCD6IP, PGM5, PIK3R1, PLAUR, PLCD1, PLOD2, PLS3, PPP2R1A, PRG4, PRKCD, PROS1, PSMB1, PSMB4, PSMB9, RAN, RAPH1, S100A4, SAMHD1, SCARB2, SCRN1, SDCBP, SEC23A, SEC24C, SH3KBP1, SLC26A2, SLC2A1, SLC2A3, SLC39A8, SLC44A2, SMAD3, SOD2, STAB1, STAT1, STAT3, STIM1, TF, TFPI, TGFB1, TGM2, THBS1, TNFAIP6, TNFAIP8, TNFRSF10C, TSKU, TUBB2A, TXNRD1, TYK2, UBE2L3, UBE3C, UFD1, VDAC2, WAS, YWHAQ, ZMPSTE24

Column: JEV2-15-e70353-s005.xlsx-Supplementary_Data_-_Table_ST2C-Unnamed_15
Genes (301): ABCG5, ABCG8, ACAA2, ACP3, ACRBP, ADA2, ADAR, ADGRL2, AGA, AGER, AIP, AK4, AKAP19, ALDH1A2, ALOX12, ANAPC4, ANGPTL5, ANKRD30A, ANKRD55, ANKRD9, AOPEP, APOBEC3A, AREG, ARVCF, ASAP1, ATG16L1, ATP1A3, ATP7B, ATXN2, ATXN2L, AVL9, BEND2, BLNK, BLTP3B, BMP4, BMP6, BTG1, BTG3, C1orf141, C4A, C9orf72, CACNA1I, CALCA, CAMK2B, CAMSAP1, CANT1, CARD9, CASP10, CCN2, CCN6, CCR3, CCR6, CD247, CD69, CD79A, CD79B, CD83, CD8B, CHADL, CLCN7, CMTM2, COG5, COG6, CPNE4, CPSF6, CPT2, CRADD, CRB1, CREM, CSMD1, CTLA4, CTTNBP2, CXCL1, CXCL2, CXCL6, DAG1, DAPK1, DAPP1, DCLRE1C, DDIT3, DNASE1, DNASE1L3, DOT1L, DPEP1, DUS4L, DUSP1, DUSP2, DUSP4, DYNC1I1, EGF, EGR1, ELF2, ERAP2, ETNK1, ETV6, F8, FAM20A, FAM53A, FASLG, FAXDC2, FCHSD2, FGF18, FNBP1, FOS, FOSB, FOSL2, FOXP1, FRZB, FUT2, GADD45A, GDF5, GHR, GJB6, GLA, GLIS3, GLS, GLT8D1, GMPR, GNG11, GNL3, GPR101, GPR35, H2AC8, H2BC4, H2BC8, HBEGF, HDAC9, HECW1, HERPUD2, HGD, HIBCH, HIRA, HJV, HNF1B, HNF4A, HOXD10, HPGD, HSPA6, IDH3A, IFIH1, IL10, IL12A, IL12B, IL17A, IL1B, IL1RN, IL23R, IL2RA, IL2RB, IL6, IL6R, IMMT, INS-IGF2, IRAK1, IRF5, ISOC2, ITGA2B, JAZF1, JMJD1C, JUN, KAT6B, KCNJ15, KIF22, KIF26B, KIF7, KIRREL3, KLF4, KLRC4, LACC1, LEMD3, LILRA5, LMX1B, LTBP3, LTBR, LURAP1L, MAD1L1, MAFF, MAML2, MAP2, MAPT, MCF2L, MEFV, MEX3C, MFHAS1, MLX, MMP13, MPHOSPH9, MS4A4A, MTSS1, MVK, MYH13, MYH14, MYZAP, NAV3, NDEL1, NDUFS8, NKD1, NLRP12, NLRP3, NME2, NOD2, NR4A2, NR4A3, NRBF2, NRG1, OCRL, OLR1, OPA1, OPCML, OSM, P3H3, PCYT1B, PDE1C, PDHA1, PER1, PHEX, PLK2, POU3F3, PPARG, PRICKLE2, PRR5L, PSTPIP1, PTPN2, PTPN22, R3HDM2, RAG1, RAG2, RASGEF1B, RASGRP1, RBM47, RBM6, RCN3, REEP3, RERE, RHOBTB1, RMI2, RNASEH2A, RNASEH2B, RNASEH2C, RNF103, RNF168, RREB1, RUNX1, RUNX2, RYR3, SCN3A, SCUBE1, SDHA, SGCG, SH3BGRL2, SIK1, SIPA1L1, SLC11A1, SLC22A16, SLC35D4, SLC40A1, SLCO2A1, SORBS2, SPP1, STAT4, STMN2, SUOX, SUPT3H, TBC1D1, TBX1, TCF3, TCF7L2, TFDP1, TFPI2, TFR2, TGFA, TIMMDC1, TLR4, TNFRSF1A, TNFSF15, TNIK, TRAP1, TREML1, TREX1, TRIM2, TRPS1, TRPV4, TSBP1, TTLL5, UBAC2, UBE2E1, UFSP2, UNC5C, UQCC1, VIM, VTCN1, WASF3, WIPF1, WWOX, ZBTB7C, ZFAND3, ZFC3H1, ZFP36, ZFP36L1, ZMIZ1, ZNF687

Column: JEV2-15-e70353-s005.xlsx-Supplementary_Data_-_Table_ST2C-Unnamed_18
Genes (124): ABCC3, ABCC4, ABCF1, ACAN, ACKR3, ADIPOQ, AIFM2, ALOX5, ANXA3, APOM, ATIC, B3GNT2, BAG6, BDKRB2, BGN, C2, C5, CALD1, CASTOR1, CAT, CAV2, CD3E, CD40, CDSN, CFB, CLIC1, COL11A2, COL2A1, COL4A1, CP, CPA4, CRP, CSNK2B, CTSD, CUL5, CXCR4, CYRIB, DDX39B, DDX6, DPP4, ELMO1, ENO1, ETFA, F2, FAS, FCGR2A, GART, GC, GGH, GPRC5A, GRK2, GRK6, GSDME, HAPLN1, HCLS1, HLA-A, HLA-B, HLA-C, HLA-DPA1, HLA-DPB1, HLA-DQA1, HLA-DQA2, HLA-DQB1, HLA-DRA, HLA-DRB1, ICAM3, IGFBP3, IL6ST, ILF3, ITGA6, KIF5A, LCN2, LMNA, LNPEP, LST1, LY96, MARCKS, MIF, MMP2, MPO, MTHFR, NCF1, NCF2, NTN1, PADI2, PADI4, PDS5A, PLEK, PON1, PSMA4, PSMB8, PSMB9, PTK2, PTPN11, PTPRC, RAB14, RAB8A, RBPJ, RPL37A, RPS18, SFTPD, SKIC2, SLC22A4, SLC25A12, SMS, SOD2, STAT1, SYNGR1, TAP2, TAPBP, TLR2, TNFAIP2, TNFRSF11B, TNPO3, TNXB, TSPAN5, TXNDC5, TXNIP, TYK2, UBE2L3, VARS1, VPS52, WDFY4, ZNF175

Column: JEV2-15-e70353-s005.xlsx-Supplementary_Data_-_Table_ST2C-Unnamed_19
Genes (318): ABCB1, ABCC2, ABCC5, ABCG2, ACOXL, ADORA2A, AFF3, AGER, AGPAT1, AHR, AIF1, AIRE, ALPK1, ANKRD55, ANO8, ARID5B, ASB15, ATAT1, ATF6B, ATG5, ATP6V1G2, ATXN2, B3GNT9, BACH2, BAIAP2L1, BCL2A1, BCL2L15, BLK, BLTP1, BMP4, BMP6, BTNL2, C6orf47, CARD9, CASP10, CCHCR1, CCL21, CCL27, CCL8, CCN1, CCN2, CCNG2, CCR3, CCR6, CD2, CD226, CD244, CD247, CD28, CD5, CD83, CDC42EP3, CDK5RAP2, CDK6, CELF2, CEP89, CFAP20DC, CIITA, CLEC12A, CLSTN2, CLYBL, CNTFR, COG6, COXFA4L2, CSF2, CSMD3, CSTF3, CTIF, CTLA4, CXCL2, CXCL6, CXCL8, CYP21A2, DAXX, DCDC2C, DDA1, DDIT4, DDR1, DENND1A, DGKQ, DHFR, DHX16, DKK3, DLG2, DNASE1L3, EGFL8, EHMT2, EMCN, ENOX1, ERICH1, FADS1, FADS2, FAM107A, FASLG, FBXW8, FCRL3, FKBP5, FLACC1, FOXP3, FPGS, FTO, GABBR1, GABBR2, GALNT18, GATA3, GCH1, GDAP1, GDF5, GFRA1, GIN1, GNL1, GPANK1, GPC5, GPSM3, GSDMB, HDAC9, HECTD4, HLA-DMB, HLA-DOA, HLA-DOB, HLA-DQB2, HLA-DQB3, HOXD10, HOXD11, HOXD13, HSD11B1, HSD17B8, HSPA1L, HTD2, ICOSLG, IFNG, IKZF3, IL10, IL12RB2, IL18, IL1B, IL1RN, IL23A, IL2RA, IL2RB, IL6, IL6R, IP6K3, IRAK1, IRF5, IRF8, ISG20, ITPR3, JAZF1, KIF26B, LACC1, LHX2, LRRC18, LTBR, LY6G5B, LY6G5C, LY6G6C, LY6G6D, LY6G6F, MAB21L2, MACIR, MAGI3, MAP3K4, MBP, MCCD1, MDC1, MDGA2, MECP2, MGARP, MICA, MICB, MMEL1, MMP10, MMP12, MPIG6B, MSH5, MSI1, MTF1, MUC22, MUCL3, MYO18B, N4BP1, NAV2, NEBL, NECAB2, NELFE, NFKBIE, NFKBIL1, NKAPL, NOTCH4, NR4A3, NRM, NUP88, OR12D3, OR2H2, OR5V1, OS9, PAPOLA, PBX2, PCDH15, PDE2A, PGBD1, PHACTR3, PHF19, PHTF1, PLB1, PLCL1, PLCL2, PLD4, POU3F1, POU5F1, PPIL4, PPP1R10, PPT2, PRDM1, PRDM10, PRDM16, PRICKLE2, PRKCH, PRKCQ, PRORP, PRR12, PRR5L, PRRC2A, PRRT1, PSG5, PSORS1C1, PTGS1, PTGS2, PTPN2, PTPN22, PXK, RABEP1, RAD51B, RAP2A, RARB, RASGRP1, RAVER1, RBFOX1, RCAN1, RCHY1, REL, RGMB, RIPOR2, RIT2, RMI2, RNASEH2B, RNF5, RPP14, RPP21, RSBN1, RTKN2, RUNX1, RUNX2, SDF2L1, SFTA2, SGCZ, SH3PXD2A, SLC11A1, SLC44A4, SLC6A11, SMG7, SMIM40, SMTNL2, SPRED2, SPSB1, ST6GALNAC5, STAG1, STAT4, STS, SUOX, SUPT20H, SYNGAP1, TAGAP, TCF19, TCP11L1, TEC, TFPI2, TIMMDC1, TLE3, TMEM179, TMEM187, TMEM235, TMPO, TNF, TNFAIP3, TNFRSF14, TNFSF14, TNIP1, TPD52, TRAF1, TRAF6, TRIM10, TRIM15, TRIM26, TRIM31, TRIM39, TRIM39-RPP21, TRIM40, TRPS1, TSBP1, UBASH3A, UQCC2, VARS2, VEGFA, VPS37C, VWA7, WDR27, WHR1, WNT16, ZBTB7C, ZFP36L1, ZKSCAN4, ZNF302, ZNF595, ZNF679, ZPBP2, ZSCAN26

Column: JEV2-15-e70353-s005.xlsx-Supplementary_Data_-_Table_ST2C-Unnamed_22
Genes (67): AKT1, AKT2, ARAF, B2M, BAX, CALR, CD58, CDH1, CDH11, CHIC2, CSF1R, CTNNB1, DLST, EGFR, EHBP1, ELP1, ERBB2, FAS, FGFR3, FH, FZD7, GNA12, GNA13, GNAI2, GSTP1, HABP2, HLA-DRB5, HRAS, IDH1, IDH2, IGF1R, IGF2R, JAK2, KIF1B, KRAS, LPP, MAP2K1, MAP2K2, MET, MINPP1, MMP1, MMP2, MMP9, NF1, NF2, NOS2, NOTCH1, NPM1, NQO2, NRAS, NUMA1, PALLD, PDGFRA, PDGFRB, PICALM, PTGES2, PTPN11, RASA1, SF3B1, SH3GL1, SLC25A11, SRGAP1, STAT3, TFG, TGFBR2, TPM3, TPR

Column: JEV2-15-e70353-s005.xlsx-Supplementary_Data_-_Table_ST2C-Unnamed_23
Genes (259): ABL1, AFF1, ALK, APC, APC2, AR, AREG, ARHGAP26, ARID1A, ARID2, ASPSCR1, ASXL1, ATF1, ATM, ATRX, AURKA, AXIN1, AXIN2, BAP1, BARD1, BCL2, BCL6, BCR, BMI1, BRAF, BRCA1, BRCA2, BRIP1, BUB1, BUB1B, CADM1, CARD11, CASP10, CASP8, CASR, CBFB, CBL, CCDC6, CCND1, CCND2, CCND3, CCNE1, CCNE2, CD79A, CD79B, CDC73, CDK4, CDKN1A, CDKN1B, CDKN1C, CDKN2A, CDKN2B, CDX2, CEBPA, CHEK2, CREBBP, CRLF2, CRTC1, CSF3R, DAPK1, DAXX, DCC, DDIT3, DICER1, DNMT3A, DUSP22, EDNRB, EGF, ELAC2, ELK4, EP300, EPAS1, EPCAM, EREG, ERG, ESR1, ETNK1, ETV1, ETV4, ETV5, ETV6, EZH2, FEV, FGF3, FGFR1, FGFR2, FHIT, FLCN, FLI1, FLT3, FOXE1, FOXO1, GALNT12, GATA2, GATA3, GPC3, HGF, HIF1A, HMMR, HNF1A, HOXB13, IGF1, IGF2, ING1, IRF1, JUNB, KDM6A, KEAP1, KIF14, KIT, KLF4, KLF6, KLHDC8B, KMT2A, KMT2B, KMT2C, KMT2D, LMO2, LRP6, LYL1, LZTS1, MAD1L1, MAF, MAML2, MAX, MBD4, MC1R, MC2R, MDM2, MDM4, MECOM, MEF2B, MEN1, MITF, MLH1, MLH3, MLLT10, MN1, MPL, MSH2, MSH3, MSH6, MSMB, MST1R, MUTYH, MXI1, MYB, MYC, MYCN, MYD88, NAV3, NCOA4, NFE2L2, NFKBIA, NFKBIE, NKX2-1, NKX3-1, NOTCH4, NR4A3, NSD2, NTRK1, NTRK2, NTRK3, NUP214, OGG1, OPCML, OTX2, PALB2, PAX3, PAX5, PAX7, PAX8, PBRM1, PBX1, PDGFA, PDGFB, PGR, PHOX2B, PIK3CA, PML, PMS2, POLD1, POLE, POT1, POU6F2, PPARG, PPM1D, PPP2R1B, PRCC, PRDM1, PRF1, PRKN, PTCH1, PTCH2, PTEN, PTGS2, RABL3, RAD51, RAD51C, RAD51D, RAD54B, RAD54L, RARA, RARB, RASSF1, RB1, RB1CC1, REL, REST, RET, RNASEL, RNF6, ROS1, RUNX1, SDHA, SDHAF2, SDHB, SDHC, SDHD, SETBP1, SH2B3, SLC67A1, SMAD2, SMAD4, SMAD7, SMARCB1, SMARCE1, SMO, SRSF2, SSX1, SSX2, STK11, SUFU, TAL1, TAL2, TCF3, TERT, TET2, TFE3, TGFA, TGFBR1, THPO, TLX1, TLX3, TMEM127, TNFAIP3, TNFRSF10B, TNFRSF14, TP53, TRAF7, TSPAN31, U2AF1, VHL, WT1, WWOX, XRCC3, ZBTB16, ZFHX3, ZRSR2

Column: JEV2-15-e70353-s005.xlsx-Supplementary_Data_-_Table_ST2C-Unnamed_26
Genes (237): ABCA1, ABCC1, ACAT1, ACE, ACLY, ACTN1, ADA, AKR1B1, AKR1C2, AKR1D1, ALAD, ALB, ALDH2, ALOX5, ANXA1, ANXA2, ANXA3, ANXA4, ANXA5, AOC3, APOC3, APP, ATIC, ATP1A1, ATP2A2, ATP2B1, ATP2B4, ATP6V1B2, ATP6V1C1, AXL, BDKRB2, BLVRB, BST1, BTK, C1S, C3, C4B, C5, C5AR1, CA12, CA3, CA4, CACNA2D1, CASP3, CAT, CCR5, CD3E, CD4, CD44, CDA, CKB, CKM, COL1A1, COL2A1, COL3A1, COMT, CPB2, CPT1A, CSF1R, CXCR4, DDR2, DPP4, DPYD, EEF2, EGFR, EGLN3, ELANE, EPHA2, ERBB2, F10, F11, F12, F13A1, F13B, F2, F3, F5, F7, F9, FCER1G, FCGR1A, FCGR2A, FCGR2B, FCGR3A, FCGR3B, FCGRT, FDPS, FGA, FGB, FGFR3, FGG, FKBP1A, FN1, FNTA, FTH1, FTL, GAA, GANAB, GAPDH, GART, GSR, GSS, GUCY1B1, HBA2, HBB, HPD, HPRT1, HRH1, ICAM1, IDE, IDH1, IDH2, IGF1R, IKBKB, IL1R1, IL3RA, IMPDH1, IMPDH2, INSR, ITGA4, ITGAL, ITGAV, ITGAX, ITGB1, ITGB3, JAK1, JAK2, JAK3, KCNMA1, KLKB1, KRAS, LCK, LDHA, LDHB, LPL, M6PR, MAP1A, MAP2K1, MAP2K2, MAP4, MAPK1, MAPK3, MDH2, MET, MGAM, MME, MRC1, MTOR, MTR, NEU1, NFKB1, NNMT, NOS2, NPR2, ORM1, ORM2, P2RX4, PAH, PARP1, PCSK9, PDE3A, PDE5A, PDGFRA, PDGFRB, PDXK, PIK3CD, PIK3CG, PKLR, PLA2G2A, PLAT, PLAUR, PLG, PLIN3, PNP, PPIA, PRDX5, PRG2, PRKAA1, PRKAB1, PRKAG1, PRKCA, PRKCB, PRKCD, PROCR, PROS1, PSMB1, PSMB10, PSMB2, PSMB5, PSMB8, PSMB9, PTGIS, ROCK1, ROCK2, RPL3, RRM1, SERPINB2, SERPINC1, SERPIND1, SERPINE1, SHBG, SIGMAR1, SLC12A2, SLC12A4, SLC1A5, SLC25A4, SLC25A5, SLC38A2, SLC52A2, SLC7A7, SLC8A1, SRC, SYK, TFPI, TFRC, TGFBR2, TK2, TLR2, TOP1, TOP2B, TSPO, TTR, TUBA1A, TUBA4A, TUBB, TUBB1, TUBB3, TUBB4B, TXNRD1, TYK2, TYMP, VKORC1, VKORC1L1, VWF, XDH, XPO1, YES1

Column: JEV2-15-e70353-s005.xlsx-Supplementary_Data_-_Table_ST2C-Unnamed_27
Genes (614): ABAT, ABCC2, ABCC8, ABCC9, ABL1, ACHE, ACP3, ADH1A, ADH1B, ADH1C, ADORA1, ADORA2A, ADORA2B, ADORA3, ADRA1A, ADRA1B, ADRA1D, ADRA2A, ADRA2B, ADRA2C, ADRB1, ADRB2, ADRB3, AGTR1, AHR, ALDH3B2, ALK, ALPG, AMY2A, ANGPT2, ANGPTL3, ANO1, AR, ATP2A1, ATP2B2, ATP2B3, ATP2C1, ATP2C2, ATP4A, ATP4B, AVPR1A, AVPR1B, AVPR2, BCHE, BCL2, BCR, BGLAP, BHMT, BMPR1A, BMPR2, BRAF, C4A, CA1, CA13, CA14, CA2, CA5A, CA5B, CA6, CA7, CA9, CACNA1A, CACNA1B, CACNA1C, CACNA1D, CACNA1E, CACNA1F, CACNA1G, CACNA1H, CACNA1I, CACNA1S, CACNA2D2, CACNA2D3, CACNA2D4, CACNB1, CACNB2, CACNB3, CACNB4, CACNG1, CACNG2, CACNG3, CACNG4, CACNG5, CACNG6, CACNG7, CACNG8, CALCA, CALCB, CALCRL, CALM1, CALY, CAMLG, CARTPT, CASR, CCDC51, CCKAR, CCKBR, CCND1, CCR4, CD19, CD2, CD22, CD247, CD274, CD33, CD3D, CD3G, CD52, CD79B, CD80, CD86, CDK4, CDK6, CFTR, CHRM1, CHRM2, CHRM3, CHRM4, CHRM5, CHRNA10, CHRNA2, CHRNA3, CHRNA4, CHRNA5, CHRNA6, CHRNA7, CHRNA9, CHRNB2, CHRNB3, CHRNB4, CKMT1A, CKMT1B, CKMT2, CLCN2, CNR1, CNR2, CPS1, CPT2, CRBN, CRHR1, CSF2RA, CSF2RB, CSF3R, CSNK1E, CTLA4, CYP11A1, CYP11B1, CYP11B2, CYP17A1, CYP19A1, CYP3A4, CYP51A1, CYSLTR1, CYSLTR2, DBH, DCK, DDC, DGAT2, DHFR, DHODH, DIO3, DMD, DNMT1, DPEP1, DRD1, DRD2, DRD3, DRD4, DRD5, ECHS1, EDNRA, EDNRB, EGF, EGLN1, EGLN2, ELOVL4, EPAS1, EPCAM, EPOR, ERBB4, ESR1, ESR2, ESRRG, ETFDH, EZH2, F2R, F8, FABP7, FADS1, FADS2, FCER1A, FFAR1, FFAR4, FGF1, FGF2, FGFR1, FGFR2, FGFR4, FLT1, FLT3, FLT4, FNTB, FOLH1, FOLR1, FPGS, FRK, FSHR, FXYD2, GABBR1, GABBR2, GABRA1, GABRA2, GABRA3, GABRA4, GABRA5, GABRA6, GABRB1, GABRB2, GABRB3, GABRD, GABRE, GABRG1, GABRG2, GABRG3, GABRP, GABRQ, GAMT, GANC, GAST, GCGR, GGCX, GGPS1, GHR, GHRHR, GIP, GLP1R, GLP2R, GLRA1, GLRA2, GLRA3, GNRHR, GRIA1, GRIK1, GRIK2, GRIK3, GRIK4, GRIK5, GRIN1, GRIN2A, GRIN2B, GRIN2C, GRIN2D, GRIN3A, GRIN3B, GRM5, GUCY1A1, GUCY1A2, GUCY2C, HADH, HAO1, HBA1, HCAR2, HCAR3, HCRTR1, HCRTR2, HDAC1, HDAC10, HDAC11, HDAC2, HDAC3, HDAC4, HDAC5, HDAC6, HDAC7, HDAC8, HDAC9, HMGCR, HMMR, HRH2, HRH3, HRH4, HSD11B1, HSD17B10, HSD3B1, HSD3B2, HTR1A, HTR1B, HTR1D, HTR1E, HTR1F, HTR2A, HTR2B, HTR2C, HTR3A, HTR3B, HTR3C, HTR3D, HTR3E, HTR4, HTR6, HTR7, IDH3A, IFNAR1, IFNAR2, IFNG, IFNGR1, IFNGR2, IL11RA, IL12B, IL13, IL17A, IL17F, IL1B, IL23A, IL2RA, IL2RB, IL2RG, IL36R, IL4, IL4R, IL5, IL5RA, IL6, IL6R, ITGA2B, ITGB7, JUN, KCNA1, KCNA10, KCNA2, KCNA3, KCNA4, KCNA5, KCNA6, KCNA7, KCNB1, KCNB2, KCNC1, KCNC2, KCNC3, KCND1, KCND2, KCND3, KCNH2, KCNH6, KCNH7, KCNJ1, KCNJ10, KCNJ11, KCNJ12, KCNJ14, KCNJ15, KCNJ2, KCNJ3, KCNJ4, KCNJ8, KCNK2, KCNK3, KCNK9, KCNMB1, KCNMB2, KCNMB3, KCNMB4, KCNN1, KCNN2, KCNN3, KCNN4, KCNQ1, KDR, KEAP1, KIT, KLK3, KRT12, KRT2, LAG3, LEPR, LHCGR, LIPF, LTA, MAOA, MAOB, MAP2, MAP3K1, MAPK11, MAPT, MB, MC1R, MC2R, MC4R, MMUT, MOCS2, MPL, MR1, MS4A1, MS4A2, MST1R, MT-ND1, MTNR1A, MTNR1B, MTTP, MYH7, NDUFV3, NFKB2, NISCH, NNT, NOD2, NOS1, NOS3, NPC1L1, NPR1, NPY, NR1H4, NR1I2, NR3C1, NR3C2, NTRK1, NTRK2, NTRK3, NTSR2, ODC1, OGDH, OPRD1, OPRK1, OPRM1, OXTR, P2RY12, PARP2, PARP3, PDCD1, PDE10A, PDE1B, PDE3B, PDE4A, PDE4B, PDE4C, PDE4D, PDK1, PGA5, PGF, PGR, PIK3CA, PLA2G10, PLA2G1B, PMEL, PNLIP, POLA1, POLB, POLE, POLE2, POLE3, POLE4, PPARA, PPARD, PPARG, PPIF, PPP3R1, PPP3R2, PRKAA2, PRKAB2, PRKAG2, PRKAG3, PRKCE, PRKCG, PRKCI, PRKCQ, PRKCZ, PRLR, PROC, PTAFR, PTGDR, PTGER1, PTGER2, PTGER3, PTGER4, PTGFR, PTGIR, PTGS1, PTGS2, PTH1R, PTH2R, QPRT, RAF1, RAMP1, RAMP2, RAMP3, RARA, RARB, RARG, REN, RET, RFK, ROS1, RPE65, RRM2, RRM2B, RXRA, RXRB, RXRG, RYR1, RYR2, S1PR1, S1PR3, S1PR5, SCN10A, SCN11A, SCN1A, SCN1B, SCN2A, SCN2B, SCN3A, SCN3B, SCN4A, SCN4B, SCN5A, SCN7A, SCN8A, SCN9A, SCNN1A, SCNN1B, SCNN1D, SCNN1G, SCTR, SDHA, SDHD, SELP, SI, SLAMF7, SLC10A1, SLC10A2, SLC12A1, SLC12A3, SLC12A5, SLC18A1, SLC18A2, SLC22A11, SLC22A12, SLC22A6, SLC22A8, SLC25A6, SLC38A1, SLC38A3, SLC38A4, SLC5A1, SLC5A2, SLC5A5, SLC6A1, SLC6A2, SLC6A3, SLC6A4, SLC6A8, SLC7A11, SLC7A3, SLC9A3, SMN1, SMN2, SMO, SNAP25, SOAT1, SOST, SQLE, SRD5A1, SRD5A2, SSTR1, SSTR2, SSTR3, SSTR4, SSTR5, SV2A, SYT2, TAAR1, TACR1, TACSTD2, TEK, TFR2, TH, THRA, THRB, TLR4, TLR7, TLR9, TNF, TNFRSF17, TNFRSF1A, TNFRSF8, TNFSF11, TNFSF13B, TNNC1, TOP1MT, TOP2A, TPH1, TPH2, TPK1, TPMT, TPO, TRHR, TRPA1, TRPM7, TRPM8, TRPV1, TRPV3, TSHR, TSLP, TUBD1, TUBE1, TUBG1, TYMS, TYR, UGCG, VAMP1, VAMP2, VDR, VEGFA, VEGFB, XIAP
